Paper: PMC10559315 (part 7 of 7)
Source: Rummagene, which extracts columns of genes from supplementary tables. Genes are given as human symbols even where the study used another organism, and not in the table's order.

Column: NIHMS1928283-supplement-4.xls-c3c8_not_c4c7_DAP_linked_genes-Closest_gene
Caption: top GO terms (e.g., intracellular signal transduction, lymphocyte activation, regulation of BCR signaling pathway; **Table S3**)
Genes (1951): ANKRD7 DLG2 ATXN1 SUN3 RFC3 RIPK2 VGLL4 RAB14 SMAD2 HDAC9 TMEM191C CHD1 DUSP22 NEURL1 ASMTL SCAF8 AGFG1 ZNF687 TMEM181 GGA2 RHBDF2 B3GAT2 PRPS1 HOXA7 SYT16 USP3 UPB1 DRD3 SMAP2 IER5 RABIF ELAC2 FOXL3 ROR2 ZFAND3 USHBP1 WNK1 GALNT12 SACS IL1RAP KCNRG HPS1 CDNF SP140L WIPF1 NDUFA12 LSM7 ZNF629 SETBP1 MEF2A NABP1 PSD3 MDM4 MYO5A RREB1 TNFSF12-TNFSF13 COX6B2 DEPDC1B TBC1D3K PTOV1 ETV6 PYGB ZNF267 MAPKAPK3 HIVEP2 CBLB THRA WDR4 PDE1B GPCPD1 ZNF222 PKMYT1 ADAMTS13 TMEM40 REV3L ENDOV FNBP1 EPS15 CA5A ADCY7 CCR7 FCRL2 TRAP1 NUP62CL TXN2 UBR2 GUK1 SPATC1 GRAMD1C ZNF502 RHO HS3ST3B1 ZDHHC14 ZDHHC18 BCL6 CXCR4 TTLL7 RET TCTN1 HSD17B4 KAT2B ZNF280B P2RY2 CNP BCL11A IL17REL SIVA1 DHX16 NOTCH4 ST8SIA4 ZFPM1 HPCAL4 RNF215 AMER3 RNASE4 SGCB MGMT NPTXR STK35 ID2 HIGD2B UGCG MYO18A SLC30A1 ERFL AQP11 PRKCE PPIAL4F SH3GL1 SERP2 MID1IP1 ZMYND10 FXYD2 ADAMDEC1 RPL36A-HNRNPH2 SLC43A3 WNT7B ZCCHC10 GSTP1 MCPH1 CFAP91 CDKN2AIP ZNF257 KCNQ5 SGIP1 AMIGO2 MKI67 CASP8 PDLIM2 PARP14 PRDX6 BLNK LCP1 CD5 CPT1A CLIP4 BMAL2 CACNA1S TRAF4 LIMK1 CPNE2 ZSCAN10 DAPK2 DESI2 PPIAL4A RIN2 CCDC28A CR2 PREX1 BCL2L11 KCNK12 ZNF12 NCMAP ATRX ARHGAP24 CCL21 PHOSPHO1 ST3GAL1 ACYP2 IL6ST GPR143 NCF4 IRF2 MRPL22 SMIM20 CAMSAP3 TTC8 GPR148 KAT6B DEFB132 FUT8 FGFRL1 TP53I13 HECA TRMT61A FOXK1 TTLL10 ZNF136 PTPN1 SERPINE1 SLC14A2 GNB5 CCNB3 LIMS1 GTF2IRD2B MOB1A PDK2 RPLP1 DAB2 ITGAM TPRA1 IFNGR2 EDN2 TNK2 MORC3 ZMIZ2 CRYM PATL2 DUSP10 G0S2 FBXW8 CCL17 MS4A15 EPS15L1 NEB ATP6V1C1 RHOQ SYNGR1 ROR1 RGS9 SWAP70 IKZF1 SAP25 ZBP1 NR4A2 CYGB IQSEC1 FGR CREB3L1 RUSC1 CD99 CD70 TLCD3A PRRT3 MEST SELENOV JUN RNF144B MAP3K14 PRKD1 CALML3 FGFR3 MFSD6L COX20 KLF12 NQO2 HAPSTR1 BLVRA ARID5B OSBPL7 TTC5 NRF1 CAMK1D CDKL1 PCBP1 ZNG1B IGF2R ATP6V1C2 LONRF1 CLEC16A TPCN2 FSTL4 CCND2 NICN1 GAS7 DGAT2 ZSCAN2 DIAPH1 ADAMTS17 NFKBIZ KLHL25 STAP1 VAPA LYSMD4 TRAK1 ISYNA1 SLC15A4 PIK3R1 NBPF20 TNFAIP3 RABL2A KLF2 SPIB EVL SRD5A1 CD72 ILDR1 MGAT5 TMCC3 NSD1 MMP25 MCHR1 ABHD5 CDH15 NR4A3 TM9SF3 UMODL1 ST14 HIC1 LNX1 CHST14 GALK1 RAB3C TIMM8A EIF3D GPRC5B ZNF233 NR2F1 SYT2 UBE2O FAM111A ECI2 HOXA4 RXFP2 BEST4 SETD7 MICAL3 SERTAD1 LPO ESR2 ARHGEF10L CD1D TGM2 CSF2RB SGPP1 GPR153 TRIM25 ICAM2 MEMO1 BOD1L1 FCRL4 DYNLT4 PPP1R15B MAP3K8 WDR81 RPS23 MLLT10 CCN4 PFKFB3 PITPNA ATP6V1G3 NLRC3 BHLHE40 PJA1 RASGEF1B PRDM11 PHLDA1 PECAM1 EEF2K CD247 CD1C THEM4 FIGNL1 EEA1 HOXB4 RPS21 NPFFR1 PTGR3 IRF2BPL G3BP2 CLEC17A ORAI3 TPD52 LAMP2 PPM1M TCL1A ST3GAL2 PRPF40B RPL27A CFLAR SUPT3H EGFR OLFML1 ST6GALNAC4 MT1F TET2 TLR1 CLDN23 SPIRE1 LRRC32 SCNN1B IDS LRCH1 PAQR8 SYNC LFNG CD53 SORBS3 DOK4 SULT1A1 TEF AFAP1L2 DUSP6 NUAK2 NCOA3 HIPK2 MAP3K1 IL40 PLA2G2F HTT TXLNB CTSH DCLK2 ATG7 NIPAL4 NANOS2 MRPL15 INS CYP2E1 CHLSN PPP2R1B OPLAH DRAM1 NIPBL TRPV4 ACHE CREB3 SLC22A7 COX4I1 DCAF17 MGME1 FOXC1 IL21R SPRY1 GPR132 HSPB1 HLA-DOB MS4A7 CD58 SLAMF6 BCL2 ATG101 PTPRS TEX35 NRN1 SIK1 STIM2 EDEM1 ARHGEF1 EPS8 WHAMM IL19 MIMS1 LINGO1 KDM2B SIRPB2 CRIPTO NPBWR2 INTS4 MUC4 HCN2 RTCB TMC6 UBASH3B WASHC3 FRMPD1 MYL2 COLGALT2 GRK3 TM9SF2 RUNX3 UACA MGST2 TAF9B NAP1L1 ATP6V1F DHDH TMEM154 HLA-DQA2 FXYD6 DENND11 GJA10 KIAA0040 CTSV PIGK CYP27B1 SLC22A5 RAB17 GPR12 DPM2 AUTS2 NANOS3 SH3BGRL3 WBP4 JADE2 TMEM242 CD83 ETNK2 CHMP4B BEX2 QTMAN RCOR1 ANKRD36C CIITA PARVG SLC1A4 LHFPL2 CHMP7 GMPR BCR SASH3 FILIP1L PLD4 GRPEL1 EGLN2 ENDOD1 ZNF468 EDN3 KRR1 SDE2 CRB2 AIP IL10RA PRRT1B MTMR2 QSOX2 MLH3 ZC3H3 TMEM65 PPIB MMP17 GADD45G AMZ2 IGFLR1 TTLL9 SMNDC1 NFATC2 GMEB2 YWHAZ APOBEC3G ARFGAP3 KLF6 KCNJ2 STAMBPL1 RAPGEF6 GNA15 OSBPL1A HIP1R ABCD1 CRLF3 FOXO1 MAPK1IP1L KCNAB3 TNFRSF13C SAMD8 TGM5 WEE1 ARL4D P2RX7 EEF1A1 PLEKHF1 MXD4 INPP5F TGIF1 SLC25A3 HMGN5 PPP3CA MYC PLEKHJ1 PSAP TAF8 COL9A2 UBE2R2 RCVRN KLRK1 FNBP1L KIAA1549 RASA2 S1PR1 ALCAM RIPOR2 PDIA4 ADGRA2 NSMCE2 TEX2 USP40 TLR4 TUBD1 AMN COL12A1 RNF187 PTGER2 KLHL35 USP12 KBTBD8 KCP ARHGEF2 TAGAP LONRF3 UBE2Z ZMYND8 MEF2D RIPOR1 ZNF358 KLHL6 DOCK10 MAF STAB2 GZMB PGF MGAT3 DHRS1 GNA12 TNFRSF13B DHRSX FOXN3 ZNF532 CSNK1E TRABD2A PLXNA1 OPRD1 TMEM255B COX8C NR1I2 TP53INP1 MAML3 GSDMA BROX BMF RIN1 PPM1A TMEM273 TMEM109 RPS17 RARA POLR3K TLR5 PTPRJ CPHXL CEBPB CFD DAD1 SP110 SP3 GTF2I APOA1 SNX20 RHD ZCCHC7 CARMIL1 RAD23B PRDM2 GHRL KIF16B NEXMIF SSR1 TICAM1 CEPT1 STRIP2 ODC1 GDPGP1 CTNS COLQ UCK2 TOR4A MMRN1 ACP5 MILR1 GADD45B FCRL3 MTMR9 VANGL2 EPHB3 ADAP1 CXCL13 R3HDM4 P4HA2 STAT5A NID1 MRPL39 MCTS1 CALCOCO1 AP4E1 AK1 ZNF217 GARIN4 TOP3B C7orf25 SNED1 MBTPS2 SLC41A2 ST6GALNAC3 DNAAF4 PIK3CD ANKDD1A TYW1 PDPN PIK3R5 ITPKB MRTFA TNFRSF1A TCF3 SMIM2 TRIO VAMP2 XXYLT1 DENND4C FLYWCH2 ZYG11A AKAP7 PTK2B IL24 SORD GPR157 VCX3A RGS1 TBC1D7 SP140 TBC1D1 CABLES1 MYH9 OSBPL3 TBC1D9B CDH23 MOCS1 HCAR2 GALE MSANTD3 DIRAS1 NFIA TEKT1 MMP9 PBX4 ZNF563 PLEKHB1 BLK ASCL2 CTSS ABHD12B OXNAD1 ARID5A TRIM7 AVP WNT2B TANK SDK2 SEC14L1 SIRAL2 SLC9A6 RAB8B ADM ADGRL4 MCM3 MCF2L LAT2 EMP3 GIT1 NCK2 PLD5 SKIL PPP1R14C RAB12 BICDL1 PIP4K2C BICD1 FCGRT RASSF8 ZNF285 MCMDC2 ZKSCAN4 ZBTB47 UTRN EPOR SOX7 ITGAX SCX USP22 QKI SLC43A2 CREB5 NDUFAF6 RYBP ADGRE5 GNG7 TMA16 SPHK1 NCR3LG1 FOXP1 GPR18 EHBP1L1 SEC61B PWP2 PTP4A2 NRSN2 ZNF418 H3-5 ID3 HERPUD1 SP9 CHST11 SFMBT1 SMC3 PPP2R5C STARD10 TMPRSS13 IMPA2 UXS1 GLRX SNN SMARCD3 CYTIP MAN1B1 ASCC1 ENTPD1 CPN2 SNX11 MAFF NMT2 BBOX1 NFAT5 SAMSN1 SMAD3 OR13H1 CYP2W1 MAST1 PBDC1 CCL22 TASOR SIGIRR SAMD4A CAPG LRRC20 DNAJC12 NEK3 VAV3 CMTM7 YPEL2 SOX5 ST6GAL1 ZNF284 PFN1 AP5Z1 GJA3 BTN3A1 PNPLA8 CD209 CEACAM16 RIN3 BCAS1 ZXDB DMAC2 FKBP1B LMTK3 CRELD2 RGL4 MEX3C CD44 TIGD2 IER2 NOS2 GPR68 ZFYVE16 PPM1K VIM ONECUT1 PXK ARHGAP18 TMX1 SLC22A16 PRKCB RMI2 PLEKHG7 USP34 ACTN4 DCHS2 TAF1A HNRNPA3 P2RY14 PLEKHN1 EMB ARL4C ZNF396 STRBP OR4B1 PDE2A SDCBP GRB7 TBC1D22A ULBP2 TTF1 ARL14 SMIM14 TUBG2 LRRK1 FEM1A NDUFV2 CRK CNTF DNAJA4 TIMM23 PHETA2 JUND SH3BP5 SRC PIP4K2A PDSS1 CFAP263 HES5 KCNG3 POU5F1B AEBP1 CMTM8 TMEM235 UBE2F SACK1D MPRIP IGSF9 RUNX1 BCL10 SYNE3 RUFY3 CREG2 BCL2A1 ASAH2 RBM17 ANKRD44 TMC1 PIK3AP1 IQGAP3 TOR1AIP2 ARRDC3 SGPP2 PURB RTN4 PCGF3 PDE3B RPS6KL1 EIF3H SLC37A3 SHCBP1L DHH ESR1 PARVB FEZ1 MAP6 DNAH17 PSMC4 TOP1 B4GALT1 ALDH2 HOXC8 PSMA3 WNT10A CCDC167 KASH5 MRPS7 CDC14B CD6 AP1M2 TMEM121 TBC1D2B DLGAP3 AKR1E2 HIVEP3 NTNG1 CASTOR1 AMY1C MYO1B SLC2A12 ARMCX6 ZNF438 ANGEL1 GAL3ST3 TNFRSF21 FRMD4A IL2RG STARD4 SPATA31A1 RALGPS1 C2CD4A SFSWAP GRK5 BFSP2 ACTB HMOX1 KYNU COA5 RPTOR CRADD FOSB GPR55 DHTKD1 CUX1 DPEP3 GH1 PSD2 SEL1L3 QRSL1 ANXA11 DDB1 ARFGEF2 STK40 TMBIM6 SESN3 SERPINB9 RFPL1 RGS3 SPNS2 SPRY4 IRF4 MFSD12 ADPRHL1 NOC4L CD74 TRIM72 CHD2 SYTL3 LBX2 CCDC57 DPH5 TMEM266 MYO9B SERPINB1 LYL1 ARHGEF6 INTS3 RASGRP3 SNPH DNASE2 EPB41 CLEC3B TRAF1 SEMA4D ABI1 GAB2 NXPH3 SLC37A2 GRAP MS4A12 HIVEP1 ETV4 CAND2 SIGLEC6 RRM1 WNT16 SRGAP3 RALGDS NAT10 SMAD7 SH3TC1 ARID1B SNX8 USP24 MAX DUSP12 ANP32A PEBP4 TRIM34 FAM3C TSPYL5 TOPAZ1 BID CELF2 KDM4B POU2F2 EED KRAS CBX7 ITGB2 CAMK2G TGFBR1 AFG2B BANK1 NANS ETS1 GSDME CCND1 ACSM1 DEDD2 TYW3 RSPH1 ZNF750 GSDMB TLR10 TES EDEM2 ALDH3A1 RNF216 ZNF827 IRAG2 MOXD1 MGAT5B TAB2 ITGAE SCGB1A1 CHRNA1 IL27 RFTN1 PTPA TMEM185A SH2B2 HLX SLC46A1 FGL2 OAZ1 ABLIM2 HRH1 ASB2 GATA5 FCHSD2 ADORA3 DNASE2B STK3 WHRN ARAP3 EGR3 ANKMY1 DHX35 BTBD9 ELOVL3 ATP2A3 MPC1 FKTN NEK2 INTS1 ATP6V0D1 LCN10 CRYGS RCSD1 RAB30 ACYP1 SERHL2 MEF2C UBASH3A EDDM3A EML4 SLC2A1 R3HCC1L ABTB2 LANCL2 RGS12 METTL9 ZBED5 HSPB9 AGO2 LY86 EPM2AIP1 VASP ZBTB32 RHOH JUNB IGF2BP3 FAM184A TMEM214 FGFR4 MBNL1 FURIN DEGS1 SGK1 CDCA4 LSP1 ARHGAP40 RAP1GAP2 POMC PLPP7 ILDR2 CCDC50 FAM167A BLCAP ZHX3 ENSA CDH22 ZNF184 SNX10 PPIAL4H BBX WDFY1 THG1L DDIT4L GPR150 NMT1 LMO1 FARP2 TBL1XR1 FTCD AHDC1 SAPCD2 DUSP4 PPARGC1B NEK6 SPEF1 AGO1 ANK3 SLC6A3 CCDC12 UST MPEG1 COTL1 PPARA TMEM130 KCNG1 ACOXL PPIF CIAO2A MERTK TIGD3 RAPGEF1 EZHIP CLCN6 ZNF619 LILRA4 DGKA PRMT2IP MAJIN GRHL3 PDXDC1 FIGNL2 NINJ2 SORL1 CD79B TMEM131L TFEB ACSF3 STK17A ANKH SDSL TRIB1 DENND5B SAMD1 NMBR TSPAN5 PACSIN2 CMTM6 LDHA SPEN IKZF3 RD3 CHL1 ENPP6 MTMR4 ZNF630 PEX10 MAP2K6 METRNL STARD9 PAG1 USP6NL FRY CLIP2 CDC42EP3 CDK14 XCR1 ERMARD PDK4 CABYR TOLLIP SERPINH1 CMIP ULK2 TP73 HOXC4 FIMP1 RIMS3 SLC68A1 ZMIZ1 CNR2 NR5A2 GALNT10 ADO SPTBN5 MACF1 MYCBP2 GCSAM ORAI2 PPID TCF4 NFKB1 WNT11 CIZ1 EZR B3GALNT1 EEF1A2 DLL1 PTPN2 ZNF175 SREBF1 LPP C1GALT1 PDLIM7 CDKN1A PRKCQ TLR2 STH IKBKG LY9 LPCAT1 ZNF395 PRR3 ARHGAP27 PIM1 USP6 DSCC1 INSIG2 TRNP1 GSTK1 GOLGA5 SEMA4G IRAK3 USP17L4 RAP1A ZNF429 SAXO6 ZDBF2 ODAD1 EBF1 OR2B11 CAMK2B ZBTB20 RTL8C CX3CL1 NECAP2 PCDH9 STN1 LPIN1 GSAP CRYBG1 EBF4 RPL32 SPATA3 TNFRSF10B GPR3 WDR19 ZNF501 FBP1 NAV2 STEAP1 PAX5 ALOX5 AKAP11 DCK SNX9 UQCC2 RBFOX2 PLXNB2 TMCC2 UBE2I TMEM63A FAM53B CSF1 RNF126 KIF3A UBE2E1 CBFA2T3 SETD1B CACTIN TGFBR2 PELI1 ERCC1 TBC1D28 DISC1 NGLY1 FYN CHIC1 POU3F2 TATDN3 RINL RPS14 SLCO4A1 CDK5R1 SOCS3 CD80 SERPINF1 CTDSPL CSNK2A3 AKIRIN2 AGPS HCRTR1 IGF2BP2 TMEM268 ACSS1 MTF2 TOMM20 ZNF219 ECE1 ALG2 POLR1A ATF7IP2 ARHGAP26 ATP2B1 ZBED3 STC1 TRA2B NCOA5 SLC30A3 NUMB SIRPA THRAP3 COMMD10 ADCY9 ENPP7 PANX2 AKNA CSK FBXL12 ATF7IP TATDN2 NECTIN1 PLCG2 AMZ1 ITPRIP CNTFR MAP4K4 LAP3 SCN4A VCPKMT ZDHHC19 ERP27 SLA IFNLR1 PODXL2 FCGR1A CSNK1G3 IKZF2 GPR31 CCDC68 BATF AHNAK RXRA MAML2 PCNX2 NTNG2 SCRT1 ARHGAP42 EMX1 SKAP1 MARCKS ATP11B DNAH1 NLRC5 NIPAL1 CDC42SE2 HSP90AA1 ZNF792 SNCB DDX28 ARAF KRTDAP ZC3H12D NAGLU SRR KBTBD7 SUGP1 F13A1 RAB5IF EIF4G2 TSPAN33 ARHGAP25 GEM RABGGTA ADGRB2 KAT6A TIMM23B RAB44 ALPL INPP5A HLA-B FBXL18 KLHL14 MMP7 LRGUK IL17RD KIF21B MBP ALOX12B IFI16 ESYT2 CORO6 SSPN ABCC1 SIX4 COG6 UNC119 ADRA1B ACOX2 MTIF3 FAM187B XYLT1 NKAP TMEM184B SLC25A13 HRK RAB11FIP4 NKD1 GPR161 BCL7A OR5AU1 TLE3 EPC2 SDC3 DDX51 ZKSCAN1 NMUR1 TTYH3 ARPC4 CCDC182 RPL39L C2CD4D PRTFDC1 ADAP2 ST6GALNAC2 ITGB1 FMNL1 PLEK VASN DTWD2 ZNF516 ELF4 RGSL1 ADGRG5 SOX8 SLC44A3 THOC3 PRDM1 SLC17A9 ARL5C STK26 PRKCZ PITPNM2 TMPRSS6 RAB9A CTIF ZNF229 MRPS31 SIDT1 MYADM PKD2L1 HEATR6 HERPUD2 GPR183 BACE2 NUMBL SLC2A6 THEMIS2 VPREB1 LEP SARDH MS4A14 CAP1 SNAPC4 SYK GPR20 TNFAIP8 PWWP2B CNNM3 HDAC4 SUN1 THRB TTC28 RAB39B TENT5B LAPTM5 CCR6 P2RY8 TMEM163 MAP7D1 NYAP2 PCMTD1 ZMAT3 PDLIM3 SLC66A1 N4BP1 RAB11FIP1 DUSP15 MRPS25 PCBP3 LRIG1 ARHGEF3 ABHD1 ITGA4 POLR2E NUB1 KSR1 CARD10 PIANP SOCS1 CEACAM21 HAUS1 KLF14 CXCL17 GNG2 SIPA1L3 ADARB2 GSTM3 CEMIP2 CPSF6 CAPN2 SORT1 TCTA TP53I11 TNS3 GPR15LG IL2RA SEMA4C AOAH SCAF11 TNIP1 RGS7 MAB21L3 TRPS1 RHOF TNR RAB11A ANAPC7 LYRM7 GRK2 MAP3K6 SNRNP27 PLEKHM2 MIA3 CSGALNACT1 TTC38 TCL1B P2RY11 EHD3 LTK MAPKAP1 RFC2 TBCD LAX1 C22orf23 DPEP2 SAR1B GRSF1 KCNN4 ST18 LRRC8C PICK1 CDK1 B3GNT5 TRIM71 FGGY IL23A CECR2 ERCC6 SLC35E4 SHOX2 CORO2B TACR2 PLET1 PASK CALML4 MET SYPL1 CERS2 CCDC102A PRKAG2 PLEKHG1 CYTH1 PTGES2 CHSY1 RPS6KA1 MARF1 CACYBP TNFSF10 CAMK2N1 ZNF444 EMP2 AKAP19 CD8A RHEB TMEM64 GSN SLC25A47 SETX UBE2Q2 ZNF608 TBC1D9 GAREM1 NKRF IL31RA RYK UBE2L5 RAB3D PPCDC SIGLEC15 LRRK2 ACO2 BACH2 RAPGEF5 SNAI1 MYLK4 RRP12 PEDS1 COX10 NEDD9 ISCU QPCT FRMD8 AUH NPDC1 PRCP ATP2B4 PARP10 SLC9A1 ADAM19 IRAK2 MXI1 CTSB PLEKHA3 RNASEH2B IL6 RCAN2 C1QTNF9 HTRA4 ZNF787 NHSL2 FZD4 SPMIP7 PICALM SLC23A2 TMSB10 IRF5 SHANK1 ZNF227 HNRNPLL CACNB3 SAP30BP CETP SLC12A3 CAMKK1 DBNDD2 NOTCH3 CALM2 ITIH1 CCDC71L ADGRF3 DERA ACTR3 ARHGEF25 HLA-DRB1 GPR65 USE1 SPACA5 LY96 GLIS2 PTAFR ARHGEF37 SH3BGRL2 B3GALT2 TALDO1 SPTBN1 DUSP8 KDM4C RHOBTB1 ARRDC2 PADI2 MAP7 FBXW7 MT1X NRCAM EPHX3 CR1 PTMA CYRIA GPAT3 SLC5A10 NFATC1 BCOR FCER2 FXYD7 GDPD5 STK24 ETFBKMT CLVS1 SATB1 ANKLE2 CHST15 MED12 EIF1 DMAC2L LBR KRT78 AVPR2 PPP1R16B CACNB1 NSUN7 CLEC20A STK17B NEDD4L PROK2 HES1 RER1 COPG1 LDOC1 FEV GLUD1 TRAF3 WNT4 HS6ST1 CHAF1B CPEB4 PDPK1 TMOD1 EMP1 ARID3B ZNF775 LMX1A BAIAP3 UBAC2 NFE2L3 GAS1 ACTG1 MCF2L2 SCYL1 MFSD2A SLC38A2 NCAN WNT1 ZNF804A LRFN3 TRAPPC5 CAMK2D DPP7 PBX3 CLK3 ZNF606 PACS1 MLEC EHD1 UTP14A CALHM1 SH3BP1 CD47 ANKRD30A FSCN1 MPZL3 LASP1NB HEY1 ZFP36L2 PLPP3 AHNAK2 CCDC124 GM2A LETM1 ILF3 RNF4 ANLN NRG2 SLC9A9 A4GALT CD82 CLIC1 MYORG WWOX GAPT TMEM132A SLC16A6 SYNM TLR6 SLC7A5 RPIA B3GNT9 HNF1B NPHP1 MTSS1 RFX7 ANXA9 SLC9A8 CYBB CD180 PSMD14 BIK ATG5 H2BC11 CXCR5 ARMCX3 ZBTB38 OSBPL10 RRM2B BASP1 CNR1 AMELX SMG8 CEP170B CEP68 TLE4 SLC28A3 DNAJB12 ZNF703 BACH1 RNF149 ARHGAP31 PTGIR NIPA1 AMPH ICAM3 CACNA1C MALSU1 LMCD1 INAFM1 RAI1 PRDM8 C17orf67 SIAH1 SP100 ASRGL1 INSM1 PLA2G2C TRDMT1 TNFRSF18 CENPM ADAM28 PDHX MYO1G NUP133 EFCAB10 KCNA6 PIP5K1C ZFP36L1 MMP14 SLC45A1 H2AC12 FBXL14 BPTF TACC3 ELF1 PVR GPR84 IVD STX6 RHCG PRKAB2 CD69 TNFSF4 ZBBX JARID2 FUCA2 VWA3B SYN1 ZNRF2 KIF20B BCAR3 ZNF485 AKAP13 PCGF5 P2RX1 SLC25A43 TAOK1 PRKCG SEC61A2 CGNL1

Column: NIHMS1928283-supplement-4.xls-c3c8_not_c4c7_DAP_linked_DEGs-AASS
Caption: top GO terms (e.g., intracellular signal transduction, lymphocyte activation, regulation of BCR signaling pathway; **Table S3**)
Genes (942): CLPB BACH2 FAM167A WWOX SLC2A6 FAM120C ZNF154 TRAF5 ARRDC3 NOMO3 ZFAND3 TMEM184B SPEN CLEC16A CHD1 MAP3K8 PHKB MPZL3 GALNT1 JAK1 WDR33 CPEB3 ZNF566 RRAS2 ANKH CLIC4 RCSD1 EBF1 TBC1D15 ZNF502 BLNK MTSS1 ACBD5 P2RY8 RBM26 HIVEP1 FCMR ZBTB43 CMTM7 ST8SIA4 ESR2 AFG2A OGDH LRIG1 FOXN3 SIK3 PIK3R1 NIPBL AUH RTN4 CUX1 WNK1 GGA2 SYK HIP1R SP140 DAP DCAF17 RHEB ZNF814 FADS3 PRDM2 EPC1 HLA-DRB1 KLHL42 RIC3 IL10RA ERCC6 CAMK1D GPR183 ATF7IP2 ZDHHC23 IPO7 USP10 PRPF40B LY86 USF3 SMURF2 ALG1L2 SH2B3 QSOX2 NFX1 USPL1 TFAP2E CRTC3 PNPLA8 DHTKD1 SPIDR BMF USP3 GATAD2A RHBDF2 ELF1 KDM2B EML4 C14orf93 ZNF791 STK4 SCAF4 WDR11 UQCC1 HLA-B AKAP13 FCHSD2 ST6GAL1 RUFY1 HLA-DRA USP51 ELMO1 CDK14 CEP68 NFATC2 CCDC12 CAB39 TBC1D16 STK17A SH3TC1 PTK2B OSBPL8 PIGK TMEM267 MEF2D NQO2 CD46 DNM2 ATP2B1 ZFHX3 RIN3 BCL2L13 ORAI2 TMEM170B RFFL IQSEC1 CNR2 PIP5K1B SENP7 ZDHHC14 SELENOO TYW1 CELSR1 BICD1 RHBDD1 PRDM8 SBF2 ATP6V0D1 CPT1A FAM120B MORC3 TP53BP2 KLHDC1 PRDM11 USP12 ABL2 PSTPIP1 INTS4 MBP KAT2B CRY2 SLC9A8 GPHRB MAP3K14 ZCCHC7 HLA-DPB1 ATG4C STX18 JARID2 SLC23A2 MVP NBPF20 HVCN1 IL1RAP KLF2 SLC45A4 ERGIC1 SLC35D4 TTC8 DLG2 NT5C2 AGO2 HDAC7 TSC22D2 CASP8 CHD7 ATG7 UBR2 NUP160 XPO7 ACTR3 N4BP1 JAK3 CTNNB1 NBPF11 NUBPL STPG4 SUPT3H STAT5B COMMD10 METTL21A R3HCC1L ZNF16 DBNL RAB11FIP4 CD74 ST14 ZFP36L1 APLF CDC42SE2 ATRX COL19A1 NFYC TBC1D8 MGA SLC60A1 SNX8 DHX57 MPZL1 PIP4K2A IFT56 TLE4 RSRC1 BIRC3 ITPKB RNF149 NUAK2 SLC25A13 SWAP70 USP34 DNAL1 CTNS CCDC62 AGBL5 CSNK1G3 RFTN1 SH3BP5 NEK7 RHOT1 UVRAG NFKBIZ TMEM154 OSBP2 ACO2 CLSTN1 UTP6 QRSL1 ZBED5 ARHGAP24 IRS1 NEB EPB41 NSMCE2 TTC1 NABP1 MAP3K5 STK3 HLA-DPA1 ZNF354C NUBP1 GRK3 JADE2 FBXW8 TEP1 DIAPH1 MIA3 ABR HSD17B12 ARHGAP25 RER1 ZNG1B RUNX3 NMT2 RHOQ ZC3HAV1 ZC3H3 KCMF1 YWHAZ RALGPS1 GRK5 CRK RUFY3 ARFGEF2 THADA INPP4A SLC18B1 HHEX PACS1 ANKMY1 LDLRAD4 TBL1XR1 ZNF786 SKIL WIPF1 FOXP1 RAP1GDS1 KCNC3 CHST15 GRN RNASEH2B MAPK8IP3 CHST11 HEATR6 TSPAN33 TANK AGBL2 ZNF438 ANKRD36C LSG1 CTSH ASH1L RIC8B TMEM62 PASK PLEKHM3 TM9SF2 ZNF710 MGMT HHAT PIK3AP1 ZNF236 IFNGR2 FURIN FGGY TMCO4 RUNX1 CCDC57 SMAD3 CRLF3 SNX18 NUMB KRAS ZNF280C NUP210 HERPUD1 KDM4C SEL1L3 RABL2A GALM AP3B1 SLC39A10 LONP2 SLC51A HLA-DQA1 SETBP1 PCNX2 ELK3 NPHP1 TGFBR2 TUBD1 CDR2 CCNY UBLCP1 MTCL2 IGFLR1 FILIP1L PPARA SGPP1 RASGEF1B BMP2K LRCH1 DIAPH2 ATF6 RELB RNF185 NFAT5 ATP1A1 ERC1 NLRC5 PPP4R3A WDR19 BBX MLXIP TMEM109 ECHDC1 SLC25A53 CDC14B OSBPL10 TUBA1A TAOK1 TAB2 CROCC RHD TMEM216 MED13 FOXN2 NBPF12 CTSO CYRIA DDB1 SLC36A1 POU2F2 PISD APBB1IP REV3L INPP5D RASSF3 TNFAIP8 SREBF2 RPS6KA5 ADAM28 USP40 CXCR4 CBX7 SEMA4F PITPNA MED27 DENND4A CWF19L2 SYNE3 C17orf67 WNT2B CBFB VAV3 ATAD2B ASCC1 ZNF844 GAPT FRS2 VPS37B SLC35E4 BASP1 GALNT2 GABBR1 BTBD9 CYFIP2 SIAH1 TGFBR1 ZNRF2 ANAPC7 MSN BTLA ALOX5AP LANCL1 TPCN1 C1orf159 SGCB ZC3H12D LANCL2 STRBP HLA-DMB PRKAG2 LIMS1 CHMP7 AGFG1 TVP23C SLC44A2 YPEL2 ATOSA INTS10 NOL10 NCK2 G3BP2 TSPAN5 APC ATG14 LYN LTB MACF1 CARD11 CCDC50 SETX RSPH3 ACYP2 SNX2 TEX2 RIPOR1 BOD1L1 ZFAND6 DDX52 CDKL1 TNRC6C ZBTB35 JUND UBE2D2 TMED10 CCDC6 ADNP ATF7IP MTERF4 DHRS7B MICAL3 GRAMD1C PSMD14 IDS ATR PXK MYO9B SESN3 RAB11A HIVEP2 SLC43A2 TRIO NRF1 PREX1 ZDHHC21 SP4 SETD1B MAP3K7 MARK4 RPF1 EMB PPP2R5C EEA1 SP3 PGGT1B TBC1D22A PCSK7 CCM2 ZBTB20 ZMIZ2 MTMR12 MARF1 FOXK1 ZMYND11 ZNF827 HECA BLCAP LAPTM4A SYPL1 THEM4 ACSS1 ZNF771 RIPOR2 CMSS1 EHMT1 PSMD1 WASHC3 RPS6KA2 DENND5B COA1 BCOR MYO5C RTCB MAP3K1 DOCK8 CDK5RAP1 PAX5 XKR6 HDAC4 LMLN CHD2 NPTN PICALM ZNF780B TRAF3 MPRIP MAP4K3 KAT6B ZSCAN2 AMZ1 VPS54 EPS15L1 GFOD1 ALKBH8 TCF20 IKZF1 ZNF81 DAD1 MRPS9 GSAP CBFA2T2 TBC1D5 TM9SF3 CHFR GRB2 USO1 PARP11 SAMD8 CELF2 PPP1R16B PRKCE MBNL1 B3GAT2 PPT1 UBAC2 ANKRD23 GTF2IRD2B UBE2F HEATR1 GNB5 UXS1 SEC61A2 SLC38A1 IKZF3 MED13L CHIC1 ABCC1 DNAJB6 MAP3K9 PIKFYVE CFLAR PTPN2 SMAP2 ADAP2 MYH9 MBNL2 WDR4 RARS1 EHD3 SP100 CRADD PPFIBP2 SRBD1 MTMR2 MDGA1 TRAPPC12 ICE1 MYO5A CYBB ZZEF1 PLCG2 TMEM181 ASPHD1 RUBCN NBAS CAPN7 SFSWAP ANKLE2 SLC9A9 RNF19B CAMK2G SSR1 ACBD3 ST3GAL5 SRD5A1 RAB30 DRC8 BANK1 FAM234B CXCR5 WASHC2C FAM120A PATJ PYGB NR3C1 LFNG FAM117B SLC25A43 ZNF532 FBXW7 ZNF736 EEF2K MFHAS1 RPTOR TBL1X STIM2 LRGUK TBCD SMIM14 QKI MEF2A NUP133 PRRC2B ZXDB PHTF2 NIPAL2 ARID5B BCR XYLT1 HS6ST1 TUBGCP3 STK17B DNAAF4 COMMD1 ARHGAP17 DTNBP1 CSTPP1 AGO4 MRPL3 MPC1 SCAF11 TTC7A ATP11A STARD5 TAGAP LASP1NB BPTF PPP2CB KLHL25 LPP IL2RG ARL6 GNB4 ZNF592 CD19 RASA2 PFKFB3 NEK3 MZF1 ATG5 CIITA CLCN6 DIP2B DOCK10 MOB1B HM13 PRDM4 SSH2 HTT FAM53B USP8 XPO6 PIK3CD RPN1 MTMR9 MINDY3 SCAF8 ARFGEF1 STAMBPL1 XXYLT1 ZBTB10 IRAK1BP1 QTRT2 SMARCC1 ZFYVE16 ADGRE5 CLCN7 PCMTD1 SLC38A7 TES TRMT2B PPP3CA PACSIN2 GLRX3 LPXN ANKRD44 MAP2K5 TAF2 SMAD2 RRP15 GNA12 PRKCB VAV2 AKNA BACH1 DIDO1 PRIM2 MAPKAPK2 HLA-DOA COG6 PDE7A PPTC7 KLF6 B4GALT1 UTRN AP4E1 MKLN1 SLC38A12 QTMAN PTPRS PLEKHM2 TMEM131 ETV6 BCL2 SNX9 PLCL2 ARID1B KAT6A PLXNC1 FAM3C IL4R ZNF793 FBXO10 USP24 CYRIB GAB2 GAB3 AREL1 SFMBT1 TPD52 WDR36 AKAP7 PDCD4 TCHP NIPA2 ABCA7 NCOA5 PPHLN1 CMIP SIPA1L3 CLIP2 SARAF NSD1 CTIF EZR PEX14 UBE2H AP1B1 RNF216 AHCYL2 TMEM220 AGPS ARK2N ALOX5 CBLN3 ARSD GTF2I USP4 ZNF568 TMEM33 CCDC126 OSBPL3 PLEKHG1 RABGGTB ACTR3C SND1 CYTH1 DUSP1 PRKCZ TCF4 ZEB2 BCL2L11 RAD51B MYCBP2 EVI5L PTPN1 COX10 MAP4K4 NVL KCNQ1 OXNAD1 FOXK2 NRROS WDR81 TRMT11 NEMF FBXL18 CD83 DNAJC15 SRGAP2C ATP6V0C NFKB1 LRRC8D TNKS2 EMP3 RAB11FIP1 ADAM19 TNRC6B BCL11A SUSD6 SIPA1L1 RREB1 MCPH1 COA7 FARP2 USP14 BCL7A MEF2C SEC62 SEC13 NME9 FLI1 ATP2A3 SUMF1 RAPGEF1 PCCA PIK3CG CD40 NINJ2 CCDC180 WDFY1 CBLB MIGA1 CYLD FAM169A LYSMD4 NCOA3 IFNLR1 PARP15 DHRSX TGIF1 PKIG SERTAD2 KLF12 UGT8 TBC1D1 ZHX3 LARGE2 UBE2Q2 MLLT10 PHF12 TBC1D9 TTC5 BANP PPP2R3A CWC27 RALGAPB EP300 AFF3 CCR7 EXOC2 IRF2 KIF16B TMBIM6 IRAK2 FOXO1 TRIM37 LHPP ARRDC2 PPP1R13B FNBP1L DOCK7 RHOH NDUFAF6 TRAK1 CD37 EXOC6B FMNL1 TMC6 TSLIG3B EPS15 RFX7 BEX2 PELI1 RNF130 NAXE DUSP10 LDAH CMTM6 BLK EPC2 ANAPC1 ZNF30 STK40 NGLY1 DGKG CD44 GALNT11 RAP1A FAM13B SOS1 SRPK2 MAPKAP1 GNG2 HSD17B4 GAREM1 SETD7 RAPGEF6 MAP2K3 FLOT2 RGPD8 SLC3A2 GRAMD4 CACFD1
